Paper: PMC11354330
Source: Rummagene, which extracts columns of genes from supplementary tables. Genes are given as human symbols even where the study used another organism, and not in the table's order.

Column: ijms-25-08995.nxml-Table_1-Gene_ID
Genes (19): AIMP1, KIF2A, NCBP1, HSPA14, TGFBI, PPP2R5E, SDF4, H1-10, CTSB, FUCA1, KRT1, LXN, PACSIN2, NUP188, PPM1G, FBL, LRP5, ADRM1, NUDC

Column: ijms-25-08995.nxml-Table_3-Gene_ID
Genes (7): SMAD2, TIMP1, SMAD3, COL1A1, GAPDH, COL4A1, MMP2
